Paper: PMC10588020 (part 2 of 4)
Source: Rummagene, which extracts columns of genes from supplementary tables. Genes are given as human symbols even where the study used another organism, and not in the table's order.

Column: 13059_2023_3080_MOESM10_ESM.xlsx-cluster3-Unnamed_1
Genes (1678): VPS8, MAPK1, RHBDF2, POLR2L, SOAT1, TYROBP, EIF1, POLD3, RALGDS, STRADA, TOMM40, USP15, CUL1, SRSF5, LEPROT, LAT, NINJ1, HNRNPA2B1, WFDC2, CSNK2B, GCH1, PTK7, S100A4, SFT2D2, FOXN2, ASCC3, RBX1, TERF2, NMT1, CDK5RAP2, ZEB2, QTRT1, NAGK, INTS4, SNX2, TNFSF8, DNM2, NICOL1, RAF1, UBA3, BCAM, NFKBID, BLVRA, SELENOF, AKAP8L, TMCO1, GET1, C1orf116, TBC1D10A, ITGB3BP, GRB2, DNMT1, GOLGA1, GATAD2A, LPCAT1, CTSH, SNRNP70, TRPS1, SRSF11, ENGASE, FKBP5, IFI30, ITPR2, LRCH4, CTNNA1, ALOX5, IFI16, FANCD2, PRR13, BCS1L, ABCA7, RAB2A, COL3A1, TACC3, RPF1, DAXX, SOD2, RNF207, SH3BGRL, EFNA1, IKBKG, GTF2A1, PABPC1L, RAD54L2, CDC50A, PYURF, STK4, NUP62, ZC3H15, PPP1R14A, ARFGAP1, TCEAL8, ACTR3C, ARF4, CHMP3, HLX, WDR26, ABCF1, ATP6V1B2, APPBP2, CD46, TRAF3IP3, TELO2, EIF3B, REC8, PITRM1, ZNF101, LYPLAL1, PTPRC, SF3B3, BPTF, PYCARD, ATP6V1A, PRPF6, UNKL, H1-0, PRPF38B, NUB1, PPP1R15A, ZNF544, CPM, TMBIM4, H1-3, ETHE1, NOL7, DHX8, PPM1K, DLG4, ACOX3, NUP188, RPUSD4, TRABD, THBS2, GOLGB1, FADD, PPP6R1, DDX27, TMEM123, MACF1, MS4A4A, MARK3, EIF4G2, ATF6B, HDAC8, CPNE1, DISC1, NPLOC4, CEMIP2, PCYT1A, NOP58, CLEC7A, DYNC1LI1, GPS1, CRBN, SSRP1, MAPK8IP3, WNK1, RNF187, SPTAN1, COMMD10, CACUL1, C18orf32, NUP43, PDCD6IP, HAGH, IL13RA1, KMT2A, SUFU, CHD4, BAZ1B, SLPI, AIF1, POLA2, ECSCR, SERPINA1, TTLL3, ZNF638, DDX3Y, CLIC5, AFF1, ARPC4, SEC23A, FLOT2, ARHGEF1, MCM7, TCOF1, CYBB, PTPRE, PPIG, CCL5, CFI, PTPN6, SLC10A7, XBP1, SEC31A, CYBC1, CXCL8, UBE3C, CHURC1, MARF1, ANKHD1, IGFLR1, ODC1, LYZ, CD52, LTA, ITGA4, PCM1, ATF5, RAB1A, JUNB, STOM, TTF2, UBXN4, OGFOD1, SMG6, TRIM47, CELF1, ESD, CYBA, SCGB1A1, CTTN, MYO1G, ACCS, SLC25A37, NABP1, LPP, LCK, FKBP15, ATG4B, NPC1, ARID4A, SEPTIN6, SMC1A, MAF, COG7, S100A9, SLAMF1, SKAP1, IGFBP4, NAPRT, TARS1, ADA2, NOL12, TIA1, PLEK, SRSF1, MOB1B, ATF6, RUVBL2, EVL, TRNT1, HDAC7, WWOX, TNFSF10, CA3, URM1, PSMA5, RAB7A, SPI1, EBI3, PIK3CD, CCAR1, RBM19, CPT1B, EMP2, NUFIP2, CBLN3, FCER1G, NAA20, NOP2, GADD45A, FH, ARSA, DENND1C, ATP11B, H2BC5, TFRC, OGFR, CALHM6, SGSM3, ACSF3, BRAP, SH3BP5, CLU, KCNAB2, NSD1, WDFY4, SSR2, SELENOO, COL4A2, ALCAM, ASB3, LAMP3, SGPL1, AQP4, DDRGK1, CCL18, EIF3L, LXN, POLR2B, ATG7, ADAMDEC1, PLK3, TRAF1, PXK, LY96, PTPN23, LTBP2, GLYCTK, SUGP2, IFNGR2, STAT3, HSP90AA1, MRC1, ANKRD11, LCP1, DENND2D, THOC5, CCL13, CDC6, VPS29, TET2, OSGEP, RSAD2, PFKP, ATG16L2, ESAM, PRCP, ANO8, MYO1F, HIF1A, M6PR, PPM1M, FERMT3, ADAMTSL4, REEP5, LRPAP1, SEC24C, TRAPPC1, CYP27A1, TCF21, SEC23B, PRPF8, UNC13D, DNAJA1, COQ9, ATP11A, AGAP3, BLTP3A, C1QC, KLHL42, EXOSC10, SETX, ANKRD17, C1QA, LMAN1, STAG1, INO80B, LIMK2, CCR7, CLIP4, ZDHHC8, CEBPD, EIF6, EIF4EBP3, ADAMTS4, PPIB, DEPP1, CEP128, JAK1, SHMT2, CLK3, HSPB6, LAMA2, AKIRIN1, PNPLA6, CLPTM1L, SMARCA4, ANXA7, SNAP23, CDC5L, IPO5, HLA-DPA1, LEPROTL1, FCN3, KLF6, ZNF276, SEPTIN1, EEF1E1, SMNDC1, KSR1, NRF1, CSTB, UBR2, GLG1, PICALM, PLD3, PAPOLA, FIP1L1, LITAF, WIPF1, FHIP2A, GMPPA, MILR1, PPP1CB, U2AF2, RBM5, CD74, APOBEC3G, STIM1, DOCK9, APLP2, TMEM126B, C1R, H2BC26, INVS, GJA5, LBH, F13A1, ICAM1, SRRM2, STX16, TXNL4A, NPC2, TMEM259, DPM1, CSNK1D, ELOVL5, CD247, SKIC2, VPS13C, DHDDS, SLC5A3, PRDM2, CXCL3, S100A8, BICRA, RIOK2, PFDN1, NCKAP1L, POGLUT1, ENTPD4, USF1, CAPN2, TMEM181, G6PD, KMT2D, CDYL2, PDPN, POLR2A, ANKRD44, ELAVL1, RAB11A, AFAP1, MCM6, OST4, UGP2, TRIB2, RASA2, PSMB9, DPAGT1, MBD2, ITSN2, IARS2, HSPA9, GAK, NIN, ROCK1, CLEC3B, RASSF2, TRPV2, PPID, SF3A1, RIPOR1, EHBP1L1, SLA, SLC35F5, BGN, POLR2H, RAPGEF6, PCNT, SERINC1, HILPDA, LY6G5B, IDO1, PSMA4, FOLR1, BTG2, TRIM14, TCP1, COPB1, SPOCK2, CCDC88B, GGNBP2, CCDC167, P4HB, SS18, SLC2A3, SENP5, CTSA, OSBP, SEC61G, GMPS, YTHDF1, SNRNP40, TNC, ECH1, DDX17, ATP13A1, ANKRD13A, PPP1R7, SLC1A3, RABGGTB, CD3E, OGT, JAK3, VMP1, LCP2, UBR1, ZNF267, TMEM165, SPAG5, SLC11A1, SEMA4D, SH3BP2, AQP1, TSFM, TNXB, VPS4A, STXBP5, CCDC102B, NUP133, TIMP1, PGC, HAPSTR1, SEMA4A, IL2RG, TMEM131, DHX15, PHF20L1, MTMR3, EDF1, ERGIC1, SLFN5, PHPT1, PSMD11, EMILIN1, SCPEP1, PI15, TNFAIP2, SLAMF8, PISD, TECPR1, PYCR2, SF3B1, ANGPT2, CAMK2D, DDX21, RGS16, NAPG, BHLHE40, FUBP1, NCOR2, ACAP1, CLCN7, TXLNA, LSM8, GPATCH2, LSM4, GPNMB, GART, PNN, TYK2, NDUFB5, UBA5, UBE2D2, PHKG2, FOXP1, DBNL, DUSP11, DDX3X, MAST3, PLSCR3, SLC31A2, EIF5B, DPYSL3, RASAL3, SAMM50, HNRNPUL1, GLRX, TBX2, CDC25B, PABIR2, PHF11, COL1A2, UBE2Z, HLA-DOA, IFI27, PSMB10, TBC1D4, BCLAF1, KMT2B, RCC1L, ARHGAP4, PSMD14, ACAD9, SLC4A1, STAT2, FEZ2, THOC7, SYNPO, ZNF586, SNX20, KMT2C, GRN, MCAM, MKLN1, SLC43A2, CBX5, LAT2, EZH2, CAVIN2, PUM1, ARHGEF11, GPRC5A, CIAO2A, TNFRSF6B, BAZ2A, MDM4, ATF2, RIN3, LAYN, MNAT1, APBA2, ATG2B, SEPTIN11, FCGR2B, GSPT1, CAD, NRDC, GIMAP7, NDUFB7, GCN1, ADPGK, ITPR3, ZKSCAN1, ICAM3, SELE, USP48, SPP1, SMC3, INPP4A, GRK2, TIMM23, ABCA1, FGD2, NKD2, KCTD17, AIMP1, ORMDL1, BNIP3L, CBFB, CYP1B1, TGFB1, DESI1, DPYD, HLA-DRB5, LRBA, KANK2, BAX, SFTPB, STAT4, TRA2A, CIITA, IL21R, GPX8, ALDH1L2, FBXW7, SUSD6, MYH9, YME1L1, CDC26, SDF2L1, TMEM50A, SART3, NCOR1, CLEC2D, RAB5IF, CMTM6, DGKA, GLMN, IRF7, CNBP, CLDND1, DKK3, DDX19A, MTHFD1, ILK, JCHAIN, CSF2RB, XRCC1, LMNA, CAPZB, CBLB, RNF11, KLC1, AP3D1, SLC75A1, SMARCA2, ACAA1, SLC30A1, ZNF451, SNX27, INF2, TNRC6B, NDFIP1, YARS1, VPS52, WDR81, DIAPH2, STAB1, RENBP, CWF19L1, PML, CST3, ZBTB11, GPR171, TM4SF1, CDC123, SF1, IVNS1ABP, IL15RA, WDR1, MDH2, POLR1D, SNTB2, TIMP2, ANAPC7, SF3B5, LIMD2, CHD2, CYTH1, PFKFB3, VIM, ECPAS, RBBP9, UBXN6, CCNB1, THBS3, NSD2, ACSL4, HAGHL, MSR1, PMP22, RGS19, ITGAX, GBP1, CHIC2, PPM1G, SNRPA, CCNK, HNRNPD, AHSA1, RBM25, POMGNT1, ATF7, GPX3, ARMH1, SLC20A1, GOSR1, BMP1, SNU13, SLC40A1, LRRC59, ZNF195, MAPK14, PSMG2, NCAPH2, TAP2, COL1A1, NUSAP1, SNX13, PCK2, ARPC5L, TSC22D3, MPP1, HS2ST1, LAPTM5, TRIM22, RNF31, LGALS8, SOD3, ANKRD13D, CRELD2, EPB41L3, FBXO7, IMPDH2, CCL19, SERP1, SFXN1, CERS5, NRAS, STAT6, CNP, TBC1D10C, TNS3, ATP2A2, ARPC5, WAPL, WDR3, RBM14, RHOT2, SBNO2, MAN2B1, DLD, REXO1, SLC34A2, CUL9, IER3, ACTR3, HK1, CYP27B1, ERH, CLIC4, SQOR, USP14, TMIGD3, FYB1, PTX3, ORMDL3, RAB43, RSU1, RAB8B, COMMD3, CYFIP1, LAMC1, FPR2, EPCAM, UBQLN1, NUPR1, H1-5, HCFC1R1, NT5C2, APBB1IP, LAIR1, COX5B, EFHD2, PPP1R10, RRM2, EPB41, SEH1L, GANAB, MRC2, PSMF1, PRSS23, ACSL1, NISCH, CINP, LIF, RNF10, TCF25, CLEC4A, MKRN2, WAC, NFATC1, AGFG1, SDR39U1, ABCA3, LGALS1, UTP6, LY6E, DUSP2, ZBTB48, SPTLC1, CLASRP, CXCL11, COPE, SH3BP1, COL6A1, DNAAF9, DCP1A, SFSWAP, VPS13B, BSG, TRAF5, SLU7, CPNE3, SPG7, AP4E1, FKBP8, KPNA4, STAT1, TP53INP1, SERPINE1, MYL9, CAMTA1, IFFO1, CDK17, STX4, PSME4, ARID1B, EIF4A2, IFI6, ERCC3, DHPS, NUDCD2, ARPC1B, ALG11, SENP3, EDEM1, TLR2, GZMB, SDCCAG8, NECAP2, RBM22, DNAJC21, TMEM100, PSMD6, MXRA8, CD40, PRRC2A, CEP120, HLA-DQA1, PPP2R5B, ZNF226, WDR43, DPH7, SLIT3, HSPA4, PLS3, NNMT, MTG1, GNB1, PPP3CB, SPAG7, PRPSAP2, MPHOSPH9, TAF10, DAPP1, GPATCH2L, TGM2, ISCU, LPIN1, SYMPK, SFTPD, THY1, TXNL1, APEX1, CNOT7, ZNF692, RARRES1, DRG2, ARCN1, NUDT21, CHMP2B, NARS1, TMBIM6, CLSTN1, TALDO1, PPP4R3A, WASHC4, EIF2AK2, SP100, FLT3LG, DHX36, BTAF1, SATB1, NOP56, BTNL9, UBD, CIRBP, MARCHF7, SPTLC2, ISG15, COL6A3, PFDN6, CFAP298, SNX10, UBE2B, NAIP, ATP6V0A1, DNAJA2, PPP6R3, DAZAP1, IL27RA, AQR, PDSS1, CTSE, PCLAF, AHNAK, EIF5, MICAL3, TCF4, THOP1, CHCHD7, CAB39, SON, NFAM1, TMED3, DXO, MAP3K1, TBXAS1, SYK, REL, EPS15, TMEM109, CREG1, MLST8, ARAP1, ADAMTS9, PSMC4, MYO15B, TBC1D2B, CD96, FAM20A, NFKB2, ISY1, CTLA4, MTMR6, IDH3G, STING1, SRPK1, FAM53B, KRI1, JAM2, PRKCB, GZMA, ALDH1A3, CSNK1G2, RAB10, CCL17, ENPP4, MED10, OAZ1, VWF, RASGRP2, CDC23, MMS19, SLFN11, TNKS, FXYD5, TIMP3, DLG1, DEF6, PAPSS2, SLK, PLCG1, GRIPAP1, CPSF2, H1-10, SPEN, PYGB, EID1, SNRPD1, PPP1R15B, STK17B, SCGB3A2, RBM27, LRRC40, DHCR24, IL3RA, AQP3, IKZF1, NXF1, GRAMD1A, RRAGA, DDX1, PDCD5, SLC38A1, COL6A6, TBC1D22A, ZNF512B, AFF4, IL6, CYFIP2, RNF213, ITK, BCCIP, RABEP1, TXN2, STX8, ALG5, FER, ABI3BP, MUC1, GSK3B, INMT, PCBP1, PHC2, RNF25, DPP8, UBE2A, GPATCH8, HYAL2, CRKL, GSTK1, SFPQ, NANS, EXOC4, PPP3R1, MIF, SIK2, RNPS1, NDUFS3, KMT2E, TAB2, NDUFV1, QKI, SIPA1, NDUFA6, DCAF12, MAP3K2, PLRG1, SCFD1, SLC39A14, RGCC, MLLT6, PDK1, ZNF598, CORO1A, MX1, COPS7B, COLGALT1, ADAM9, C7, ARHGAP15, SRSF7, CYTH4, SMC4, ITGAM, NDUFS2, ST6GAL1, CCNI, MYL12A, DNAJB11, NCBP3, SPPL2A, H2AJ, ATM, GHITM, PHC3, NAPA, H2BC15, OSTF1, RSL1D1, VPS16, UQCR11, ARHGEF3, CD274, SPTBN1, SUSD2, ZMAT2, LTB, HARS1, ARHGAP9, NDEL1, CAVIN1, STARD7, TSPO, MOB3A, IL7R, CDC20, TPP2, VEGFA, A2M, CAMTA2, PIEZO1, SPARCL1, ERCC5, MKNK1, CDV3, SETDB1, IL4I1, PNRC1, CFD, C11orf58, PSD4, RC3H2, PES1, APH1B, WBP2, MAD1L1, NPEPL1, RSRC1, CCNDBP1, PLTP, UBLCP1, SGSH, PGPEP1, ST6GALNAC6, SH3KBP1, SPATS2, NDUFAB1, CXCL9, LGALS3BP, GSTP1, RTRAF, BCKDK, KIF5B, RNF149, JTB, ZNF280D, SLC43A3, TANK, GIMAP8, UTP3, RIT1, RNASE1, PET100, TNFRSF4, PSMA1, UPP1, PCED1A, LARP1, CCT3, H2AC11, USP34, HGS, MACROH2A1, LUC7L2, RPP30, INTS11, PTAFR, WAS, SIDT2, SPON1, TRUB2, ASPSCR1, ADIRF, MT1E, CNOT3, HIVEP1, CCNL1, CNOT1, YWHAH, PPP2R3C, HCFC1, GBGT1, CXCL5, NUCB2, NAPSA, EMC7, HLA-E, MMP9, MT1X, ACAP2, C3, STK39, FNDC3B, PICK1, AGER, FOXK1, CXCL10, METTL22, TNFRSF10B, MCM5, CLDN4, TPX2, IDH3B, ANTXR2, ATP6V1D, VBP1, TEX264, POLR3E, TCIRG1, TNFAIP8, TAF1, ATG16L1, MED28, COPS6, SLC44A1, FAM107B, CTSS, MFAP4, NOP14, DENND4C, MZF1, STK3, WDR75, GREM1, PSMD1, PRDX6, CDK5RAP1, HEXD, LMO3, COL4A1, AKR1A1, ZMIZ2, SEC61A1, MXD1, EIF4A3, SETD5, SPRYD3, UBE2I, RNF19A, SUPT4H1, CHKB, PTMS, NFKBIA, RASSF1, CENPN, NUCKS1, TCERG1, CDS2, MROH1, EIF4G3, DARS1, ITGB1, FMNL1, ZNF335, PHRF1, MGAT1, PTMA, NUP107, ZC3H7B, BCL2L11, PDLIM3, PFDN5, SMAP2, GTF3C1, STAU2, ALG13, PGS1, BIRC3, ICOS, ABRACL, THBS1, RAVER1, SEL1L, RIPOR2, ABCC1, ADD1, C19orf33, DDB1, IFT74, ERLEC1, NRP1, LCLAT1, ARHGEF10L, CERK, BRD2, SACM1L, OSM, EIF2B5, PGRMC2, CRLS1, APOC1, ACOT7, GLUL, C3AR1, PUM2, IL1R1, PPAN, WWP1, GSS, BRPF3, PIK3IP1, SLIRP, ARHGAP25, SFTA2, REXO2, DMXL2, ELMO2, CEP192, RRN3, PRKCD, SPN, CAPG, EIF3I, AP5B1, TNFRSF1B, CD58, RBM12, CLCN5, HOPX, SELENOP, ARHGAP45, ZMPSTE24, DCN, METTL3, MCTP1, FGD3, AEBP1, RBM42, FLOT1, PLEKHB2, IRF1, CAV1, PSMB7, BCAP29, COL15A1, LMO7, RAB5C, NADK, IRAK1, S100A11, SNAI2, HLA-DMA, TMEM106A, DNAJC7, CISH, SF3B2, DDX5, CCL21, SYNRG, VPS53, CSTF3, ALYREF, HMBS, CMC2, NAGA, COTL1, MFGE8, LARP7, KRT7, ADSL, JAK2, SENP6, DHRS3, TPM1, DOCK11, CD163, SYNGAP1, U2AF1L4, APOL6, SEC22B, HLA-DRA, UBE4A, ZNF675, GLS, NDST2, DNM1L, PRKDC, HUWE1, ACP1, ITGA6, CYLD, CHMP4A, HCLS1, SEL1L3, UGCG, NME1, RBM33, MAP3K8, GNL1, TSNAX, RNASEK, HLA-DMB, RASSF4, UQCC1, ZRANB2, STIMATE, ACKR1, S100A13, FAM76A, MED15, PI4KA, SH3GLB1, XRN1, PCMTD1, NLGN2, ATP9B, CD69, VARS1, NELFE, GBP5, FBLN5, SEPTIN2, ACADVL, METTL17, GNAI2, CRYZL1, GIMAP4, DYNC1H1, ETV6, TMX3, IAH1, N4BP1, PPP1R12A, MZB1, INTS8, GIGYF2, TRMT11, C1QB, FBXO9, ANKRD10, SRRT, DCTD, PLA2G7, SIRPG, CFLAR, MAPKAPK2, KLF13, TUBA1B, SNX5, TAF15, FBLN1, LAMP2, H2AZ2, KAT6A, NRCAM, FUS, PSMA2, CEBPZOS, BRD1, RARRES2, HNRNPU, MED25, MXRA7, NARF, NEMF, PIBF1, ARL6IP4, APOC2, SPECC1L, SELL, ANAPC5, ZNF394, EAF2, MAP4, POLK, FCHO2, HMGB1, RFXANK, ACTA2, PAFAH1B2, DNAJC17, CXCL13, IKBKB, XPO1, TNK2, ATP5PF, CCDC88C, OLFML3, SPATA13, AP1G2, TRMU, APEH, PCOLCE, RNF216, EEF2, CD81, PSMA3, ATP6V1H, SAMHD1, SRSF2, MCM3, SRP72, RB1, MARCO, CEBPZ, TRAF4, PDGFRB, LDB1, CHPF, PAIP2, ARFIP2, AP1M1, FMNL3, CRISPLD2, VPS35, CASP8, ANXA6, CENPT, PREP, PSTPIP1, PDGFRA, WDR27, H4C3, FCGR2A, RELB, ID3, ESYT2, ATP5ME, CD84, LMAN2, AHI1, TMEM167B, GTF2F2, HRH2, LAMA4, XPNPEP1, GRINA, ADAMTS2, CENPX, VCP, GNL3, CNOT6L, XPO6, NSMCE2, BNIP2, GLB1, CD5, EGLN3, CKB, MT1G, B2M, CD44, AHR, FNBP4, MIER1, DENND4B, GPC3, SUN2, ID1, RGS1, BAG6, AQP9, CCDC93, KDM2A, TM9SF4, COQ10B, HM13, ZNF384, NPNT, USP4, EGFL7, ICAM2, WARS1, RIOK3, CSDE1, JMJD6, SFTPC, BEX3, ECHDC1, MNDA, ACBD6, ATP2A3, EHD2, CYP4B1, ITGAL, CTNND1, PSMD7, DNAJC10, GTPBP2, ARRDC3, COG4, WFS1, LAG3, LAMP1, CSTF1, BACC1, LIME1, SRP54, CCND3, GTF2I, ERGIC2, SAFB, SVEP1, GFM2, CTSB, APOE, CWC25, SNAPC3, ACIN1, FNBP1, NPHP3, TAP1, SDC1, KLHDC2, ZNF281, PSTPIP2, BRD3, PXN, UNC50, COX6C, CLK1, ZNF621, ZZEF1, IL2RA, INPP5B, CCT2, BMP2K, ADAM19, EMD, STK10, GCA

Column: 13059_2023_3080_MOESM10_ESM.xlsx-cluster4-Unnamed_1
Genes (703): EIF3I, SLPI, RNASE1, MED17, TECPR1, SLC40A1, TNRC6B, TCERG1, MNDA, APOC1, KAT8, P4HB, TNFRSF4, OSM, REL, GZMA, SELE, CTSE, TMX3, POLD1, HILPDA, COPE, GLRX, C1QA, PAPOLA, ORC1, HCLS1, GLB1, RAD51B, SNX10, CFD, ZNF384, CRISPLD2, MKNK1, TRIM14, ATG4B, TEPSIN, MECP2, DNAJB11, JAK2, DNAJC25, EHBP1L1, TRNT1, EPS15, PIK3CD, LAPTM5, PSMD6, COL3A1, ECSCR, ITGA4, SF3B1, TRPS1, MCM7, NABP1, NAGA, PNN, FLOT1, FBLN1, VCP, PLCG1, NKX2-1, ARHGEF10L, NFKBIA, SH3BP2, SUGP2, RBM12, SFXN1, GRN, CSF2RB, MXRA8, WFDC2, CXCL10, MAPK8IP3, CD163, GIGYF1, GAK, NDFIP1, TSC2, UBD, KIF5B, IFI6, METTL22, RNF213, CWF19L1, CAMTA1, DDB1, PDLIM3, PAPSS2, MAPK14, GLUL, CAVIN1, CBFB, HNRNPA2B1, SDCCAG8, H1-3, PCED1A, WFS1, PABIR2, IKZF1, SFTPD, ANKRD44, CYBB, PLK3, C1QB, VPS16, USP15, ERCC3, CHMP2B, PRKCB, DDX5, PDE7A, XBP1, CCL17, CSNK2B, SRSF5, PLTP, SRP54, ODC1, CKB, SMARCA2, MAPRE2, C3AR1, VMP1, PKN2, CST3, PCBP1, MCAM, ZNF267, SON, GRAMD1A, STAB1, C2CD3, ADD1, LCP1, CCNA2, CRYZL1, INF2, USF1, MTHFD1, SFTPC, MYO15B, EMP2, STK17B, LGALS8, LRCH4, GPNMB, CBLN3, ACADVL, HLA-E, ADIRF, FMNL3, SRPK1, MCEMP1, ARHGAP15, STAT3, FOLR1, GSTP1, PTMA, ANTXR2, USP14, PLA2G7, CCAR1, PES1, SPATA13, CIAO2A, PPP2R5B, UFD1, PGRMC2, LY6E, SEC61G, BGN, CCL18, NOP56, SPAG5, AFF1, MCM6, ZNF335, PGS1, FAM107B, HIF1A, EFNA1, ADAMTSL4, BCL2L11, CCDC88C, CFAP20, PDGFRA, TXLNA, SLFN11, CCL19, RARRES2, TRIM47, PDK1, COL1A2, GMEB1, EFHD2, DGKA, THBS1, IL21R, INPP5B, EGLN3, MKLN1, ADGRL4, CYTH1, NPLOC4, JUNB, UBE3C, PFKP, RB1, HNRNPD, CD96, LMAN2, RECQL, BCAP29, FNBP1, NOP14, ADAMTS9, KCNAB2, FUS, CD3E, NNMT, YARS1, DENND4B, ZNF276, RAB7A, FGF7, EZH2, KLF6, H1-10, MTMR6, TSC22D3, RASSF1, MFAP4, LIMK2, LMO3, CLEC2D, IL2RG, INCENP, PFDN5, ARPC1B, PLVAP, COL1A1, SPECC1L, VIM, F13A1, WDR75, IL3RA, TAP1, LCK, GSK3B, LXN, ANXA6, HYAL2, IKBKB, LTB, TRIM22, SETD5, CXCL3, BRD2, ABI3BP, STK3, STK10, FKBP15, ICOS, PAM, NUP188, B2M, RBX1, DNAAF9, CASP8, GPATCH2L, ZNF451, SH3BGRL2, TXN2, KCTD17, TNK2, FYB1, PSMA1, LGALS3BP, RRAGA, GBP1, PSMG2, WDR27, ACBD6, JAK3, FLT3LG, PSMA3, RELB, RGS16, SLC2A3, ZCCHC8, PSMB9, DHX33, CAMK2D, PASK, ASPSCR1, ADAMTS2, RIOK2, TMEM50A, WDR1, SRSF1, ZNF800, ZNF407, DHRS3, ISG15, PLSCR3, H6PD, SFTPB, SPG7, CDC25B, IL6, ACAP2, LYZ, KPNA4, SENP5, NUPR1, STK39, TUBG2, ATP5ME, C1QC, SNRPD1, BMP2K, DPYD, GPX3, KMT2A, CHMP4A, STAT2, MXD1, TRAF3IP3, DLD, MARK3, LPAR2, CD69, OGFR, SLC4A1, MACF1, CXCL9, BRWD3, TCIM, ZNF26, HLA-DQA1, CTSB, MILR1, IDO1, ARL6IP4, RBM33, FUBP1, SF3B2, CD44, MED15, IL15, PTMS, TACC3, APPBP2, ZNF514, SBNO2, SP100, ACKR1, EEF1E1, TBXAS1, CLEC4D, WNK1, DEF6, BPTF, H2AC11, PPIB, LTA, HIVEP3, ATG2B, LOXL3, CTTN, NUSAP1, RC3H2, JCHAIN, BACC1, CD40, H2AZ2, RNF19A, FERMT3, SH2D3C, STX16, STK4, MACROH2A1, METTL3, CYFIP2, CHI3L1, TBC1D10C, FLT4, GRK2, ERGIC1, ANAPC5, KMT2C, KIFC1, GPATCH8, PUM2, RGS1, NPEPL1, CFLAR, CORO1A, HIVEP1, JMJD6, PHC3, TCOF1, SFPQ, DHCR24, SFTA2, HSPA9, SFSWAP, PSTPIP1, SIRPG, AQP1, ID3, LRRC40, ST6GALNAC6, CDC20, STX8, ARRDC3, FMNL1, DNMT1, LAT, CDK17, ZNF281, H2BC15, FANCG, SUSD2, TCIRG1, NAPRT, NADK, FOXK1, ELOVL5, SLC34A2, CSTB, RINT1, RALGPS2, CIRBP, MPHOSPH9, ZBTB11, ORMDL1, CDYL2, TRMU, ACAP1, CLIC3, PLD3, POGLUT1, PHF11, DDX3Y, UBXN4, HLA-DRB5, CCNL1, S100A9, TYROBP, GBGT1, FKBP5, PPP4R3A, TMEM181, CTLA4, MUC1, STAT4, WBP2, NFKB2, NOP2, CCDC102B, CD247, PREP, SKIC2, ARHGAP45, AHSP, RGCC, CNOT6L, SPP1, CYP27B1, MCTP1, ARID1B, RAD54L2, POLQ, AP3D1, POMGNT1, SERPINE1, AP1G2, RIPK1, WASHC4, TSPO, SLC20A1, DESI1, CMTM6, FANCD2, CYP4B1, MDM4, VPS13B, SELENOO, S100A8, STAG1, SRRT, CCL14, TAP2, GREM1, SH3KBP1, DAPP1, STOM, ILK, RBM25, EXOSC10, LIME1, ZNF675, CD58, PDSS1, DLG1, SKAP1, CLEC4A, LPCAT1, TIMP2, ANKRD17, SNRNP70, SEMA4D, CYLD, IL7R, NOL7, TNFAIP2, COL15A1, ARSA, SLAMF1, XPO1, H2BC26, HSP90AA1, APOBEC3G, LMO7, CIITA, H1-5, COG4, P2RY13, NUDT21, RRM1, PEX3, ARHGEF1, CYBA, CSTF3, PAFAH1B2, TYK2, ABCA7, MAPKAPK2, GCN1, TRIM34, CCL13, UNC13D, IL2RA, FIP1L1, WARS1, PPM1M, SH3BP1, SMAP2, SF3B5, SRSF2, FOXP1, GZMB, CAPZB, VEGFA, PEG10, TFRC, PNPLA6, TIMP1, MYO19, DIS3, AQP3, S100A11, FOXN2, PSTPIP2, SNTB2, SPTLC1, DNM2, VPS52, POLA2, ERH, CNOT1, C7, NAPSA, AGER, JAK1, SRBD1, PPP1R12A, DLG4, PPID, AIF1, EBI3, MT1G, CLCN5, KMT2B, RELA, APH1B, CCR7, ANO8, CPT1B, PDPN, CXCL13, MLLT6, UBR1, COG7, FPR2, NCOR2, C1orf116, HGS, CALHM6, DUSP2, SMG6, IKBKG, SEH1L, RNF10, H2BC5, PSMA2, PRDM2, CEP192, BEX3, CHD4, ITGAX, APOE, EIF2B5, IER3, RHBDF2, ELMO2, C12orf75, EVL, SLIRP, CCL21, VPS29, BAX, CD274, AQP4, MT1X, CHKB, GPRC5A, SOD2, STAT1, NRP1, ARHGAP9, SRP72, ATP11B, ACCS, SCGB3A2, ANGPT2, KMT2D, BICRA, NME1, PI15, CDC6, MYL12A, PSMD1, ACOT7, TNFRSF6B, SRRM2, EIF4G3, NUCB2, ARID4A, NR5A2, KDM2A, XRN1, KAT6A, LPIN1, ADAMTS4, CELF1, PRKRIP1, SEPTIN1, CHD2, HMGB1, SETX, PSMB10, TRAF1, RALGDS, DDX21, FAM76A, LEPROT, ID1, BAZ1B, PCOLCE, MYL9, TSEN54, LRBA, MFGE8, SDC1, ITPR2, PTAFR, ADAM19, CLIC5, ATG16L2, ACIN1, AHI1, TRPV2, CLEC7A, NCOA3, PRR16, RPTOR, MAP3K2, NUP62, MOB3A, RNF31, TMEM106A, CEP152, GRINA, NUCKS1, TAB2, A2M, IFI27, PFKFB3, TCF21, BCAM, MAN2B1

Column: 13059_2023_3080_MOESM10_ESM.xlsx-cluster5-Unnamed_1
Genes (1045): POLD1, SENP3, SEC24B, SELENOO, PLEKHA7, STAT1, SELL, OSBP, GRPEL1, MFAP4, PI4KA, NOP56, UBE3C, TRPV2, CCL13, SPAG5, ADD1, PCBP1, DMXL2, STAG1, APBA2, ITGA4, SMAD5, TAP1, WFDC2, IDH3B, VPS8, EIF5B, TIPRL, KIF5B, PSMA3, PPID, ZMPSTE24, PPP1CB, MAPK8IP3, SLAMF8, POLR2A, SLC75A1, CELF1, IL4I1, FH, RBM22, USP5, NCAPD3, NUFIP2, DENND4C, ARL6IP4, ARPC5L, SLC2A3, DDX5, CD163, ANGPT2, VPS29, COL6A1, SPATA13, CTSH, ATIC, TCF21, DEF6, NCAPD2, HSPB6, MAPKAPK2, H2BC15, CHST15, CCDC167, SMG6, FOXK1, ACAP2, AFAP1L1, HDAC8, NAA20, STRN3, TPM1, AHSP, SLIT3, TAF15, HLA-DMB, RAI14, CD44, PIK3IP1, DNAAF9, FMNL3, LEPROT, VPS13C, DGKA, VARS1, ZC3H7B, C1QA, WAPL, MMRN1, EIF3L, MTHFD1, G6PD, ATP6V1B2, PRDM2, BIRC3, IL21R, ST6GALNAC6, ARHGEF3, ZNF384, PTAFR, CD274, DAXX, GCA, MICAL1, SFMBT2, RGCC, EXOSC10, EEF1E1, SLC4A1AP, ZRANB2, ATP2A3, PCM1, ADAM19, LILRB2, ZNF267, TNIK, SMARCA4, TNK2, BCL2L11, INF2, EBI3, HLA-DPA1, DUSP2, PRR16, MED15, FBXO7, LSM4, SPN, PACC1, CTSS, STAB1, NUP62, ABCF1, RNF115, BACC1, ARRDC3, IL7R, DLD, PRPF8, UBA5, EEF2, IDH2, SKAP1, SLC4A1, TOMM6, TNFAIP2, TAF10, FADD, GRAMD1A, TXNL1, MUC1, JMJD6, ILK, SOD2, HSPA9, EMC2, N4BP1, TEX264, PRPF18, ACSL4, CEP350, ATP6V1A, RIT1, CENPF, SMARCAD1, EPS15, PUM2, ATF7, AAAS, RC3H2, MYL12A, CD40, DESI1, KCNAB2, TXNDC9, GLB1, CDV3, SS18, NCBP1, BCAT1, SEMA4D, HMBS, NUSAP1, CNBP, SEPTIN1, MAP4K4, RBX1, SART3, FLI1, ARID4A, NHERF1, MFAP3, PYURF, FXYD5, MAST3, TCIRG1, NICOL1, MT1G, CPT1B, CFI, SAMM50, LTA, RANBP2, MCL1, PMP22, PLCG2, OGDH, NUCKS1, GANAB, MIER1, GGNBP2, XRN1, SH3BP1, WDR27, BRD1, CHMP4A, SNX10, SFT2D2, ETV6, ADAMTS9, BAZ2A, ZBTB11, FYB1, LCP1, MBOAT1, TAB2, PPIG, ECHDC1, SSR2, HLA-DMA, ABCA7, SLC38A6, PLK2, NSMCE2, COG4, UNKL, RASSF1, CTTN, PIGO, SERPINE1, THBS1, PSTPIP2, CAMTA1, MARK3, JAK3, STK4, BMP2K, CYTH1, BCLAF1, CSNK1D, LMAN2, VMP1, USF1, RBM25, HLA-DOA, PRKCB, GLIPR2, PLTP, TNS3, PPIB, H1-5, PSMD6, TRAFD1, CCDC88C, ECPAS, WARS1, ADAMTS2, XRCC1, APOC1, RNF213, UBD, EID1, ATG7, PI15, IL2RA, PITPNM1, PFKFB3, NFKB2, RAB7A, SFTPC, NOP14, CYBA, BCCIP, TMX3, FCHO2, CCNL1, CXCL9, C7, RRM1, TBXAS1, EVL, TELO2, SIPA1, ACIN1, APH1B, CHERP, FKBP15, BAX, ZNF544, SFSWAP, FAM53B, FGD3, ITGAX, DTYMK, CIITA, ZNRD2, INO80B, LGALS1, SFPQ, JUNB, TCF25, BCL2A1, CNOT1, FCGR2B, RFC3, TCP1, USP15, NFKBIA, SPP1, GET1, CARHSP1, ME1, ACCS, HMMR, APOE, TEPSIN, TNFRSF1B, RSRC1, METTL22, SLC1A3, SEC61G, GLUL, GART, MED28, DDX17, CLU, PRORP, ERCC5, L3MBTL2, RNF215, RBM27, CARD16, ATF6, SLC50A1, ZDHHC8, ACAD9, EIF3I, EHBP1L1, CD3E, ITGB3, KMT2E, RAB43, FLT4, AGAP3, SPC25, PSMA2, NIN, BRD2, LMAN1, GFM2, FCER1G, RASSF3, STK3, MARCO, INTS4, MED17, SDCCAG8, NFATC1, PPP2R5A, SON, KCTD17, PDSS1, H3C10, MAPRE2, MACROH2A1, SIN3B, SQOR, VAV1, CD5, CCL17, DPAGT1, TMED1, CTNNA1, UBXN4, ZNF335, CDK5RAP1, EFHD2, DENND4B, MYO1F, NPLOC4, SLC20A1, PHKG2, PFDN5, SRRT, MIF, HYAL2, DLG1, CCL21, CBFB, NAPRT, CD84, ENTPD4, PRKDC, ZNF675, DNAJC17, DGKQ, SEPTIN11, NOL12, SMAD1, CYLD, THOC7, LYZ, PREP, BCAM, STX16, CAPN2, CASP8, YIF1B, ATP5MC3, RGS1, MAP3K2, PDCD6IP, RRAGA, IGFBP4, SMARCD1, SNRPA, BRD3, NUP58, COL1A2, JAG1, CLEC4D, FEZ2, TRIM22, LIME1, NFKBID, H1-3, CTLA4, PIK3CD, SUCLG1, PHACTR4, SRSF2, RIOK2, POLD3, DNAJC7, GHITM, HNRNPU, PNN, IFI30, TNFRSF10B, FBLN1, PSMA5, ROCK1, RALGDS, KMT2A, HLA-E, TBX1, PTPRC, ERCC3, ACBD6, UBA7, ARHGAP4, MAN2B1, TECPR1, SNX5, ITPR2, CIAO2A, FUS, ALDH1A3, NAV1, ERGIC2, EPRS1, SELENOP, SH3BP2, VCP, TAP2, ZBTB7B, DNAJC21, ALYREF, SLAMF1, ARID1B, SETD2, TOP3A, PACRGL, SH3KBP1, PABIR2, SEPTIN2, RARRES1, PSME4, RASSF2, HK1, SELE, TMEM255B, FANCD2, SNX20, RTRAF, PPP3CB, CBLN3, CORO1A, RASGRP2, LTB, DIAPH2, KLF6, AHR, FIBP, AHI1, APBB1IP, DDX21, GAK, STX8, STXBP5, UGP2, THY1, SEH1L, AKAP8L, DDX3Y, ELOVL5, DPYD, PTMS, SPTLC1, ALG11, DENND2D, GNAI2, HSPA4, ADAMDEC1, AGFG1, MKI67, TULP3, METTL3, NAIP, SNAP23, SMC1A, HIF1A, NOL7, CXCL3, E2F4, DNM2, GBGT1, STK10, YWHAG, DLG4, NNMT, PTGDS, SNRNP40, STAT2, CD52, IL2RG, ZFYVE26, COTL1, LPIN1, SNX13, VIM, CTNNB1, MNDA, USP14, BMP1, DISC1, TTF2, UTP3, SNAP29, KMT2C, TSN, IAH1, NDUFAB1, NARF, GRIPAP1, TCEAL9, H2BC5, PPP4R3A, CLDND1, CRBN, ACTR3, RAB24, THOP1, HILPDA, U2AF1L4, LRBA, WDR26, MDH1, CASP2, CLEC2D, PXN, TBC1D22A, LY96, SLBP, MCM7, TPX2, DIPK2B, DDX3X, TMEM50A, GNL1, TGM2, PRRC1, CXCL10, SRSF1, ZBTB48, CPPED1, TNXB, ELAVL1, HSP90AA1, TSPO, STK17B, MAPK9, FOXP1, PSMB10, MYO1G, H4C3, NDUFA6, TOMM40, MYH9, FASTKD2, ATP11B, EZH2, ANXA6, AIMP1, CCT3, PRC1, SNUPN, CITED2, SPG7, PTMA, DPM1, CLN8, NSMCE4A, ORMDL1, MAFG, NUCB2, FASTKD4, SF3B2, PKN2, TSC2, SF3B1, FPR2, RUVBL2, CLEC4A, DDX27, TMEM167B, FAM107B, VPS52, ATF6B, CBX5, PSMB9, PTPN6, SH3GLB1, DCP1A, DNAJA2, TUBA1B, CMTM6, LRPAP1, WDR18, HMGB1, EIF6, YARS1, WNK1, GZMA, CWF19L1, U2AF2, FARSB, RFT1, COPE, PPAN, CCDC93, MYO15B, NSMCE1, ITSN2, CHD2, GMPS, TBCD, NUPR1, FMNL1, SRSF5, PAPOLA, MRC1, MICAL3, ATG4B, MCTP1, CXCL11, PPP2R3C, NAGK, FBXW7, ZNF276, CERK, RNF31, CLIC4, TRIB2, CALHM6, AQP4, PPP6R1, VEGFA, EMB, ERH, NT5C2, ACAP1, NAGA, DKK3, CRLS1, PABPC1L, DARS1, PPM1M, STK39, TRMU, OAZ1, A2M, PPP1R12A, VPS13B, GPATCH1, SFXN1, GLS, POLR3E, ANKRD10, ATG2A, SYNRG, PGS1, NRAS, ITGAL, NUB1, AGER, CHIC2, BLVRA, NPEPL1, SRP72, NSD2, LAMC1, IGFBP2, LSG1, QKI, SETX, HEXD, GNB1, OSTF1, VPS4A, ATP6V1C1, PRPF40A, RGS16, IDO1, GRK2, SERINC1, PFDN6, KMT2B, ANO8, DPH7, SEPTIN6, DEPDC5, CCT2, HLX, HRH2, MXRA8, MAP3K8, FGR, ERLEC1, PMF1, BPTF, ZNF692, SMAP2, CHMP2B, CSF2RB, VPS16, IFI6, TFRC, IL6, CD164, IFFO1, PSMA1, TMED3, PGF, GPRC5A, ARID5A, SF3B3, LEPROTL1, PAFAH1B2, FANCI, LAT2, UCHL5, BCAP29, UHRF1, HNRNPA2B1, XBP1, UQCC1, DYNC1LI1, TMEM106A, TMCO1, H2AC11, IKZF1, ODC1, SLIRP, CRYZL1, PHRF1, PHC2, SYK, ATP6V1D, STRADA, PSMG1, CXCL8, ZNF394, CAMTA2, PRPF38B, CYP27A1, CCNDBP1, TRIM47, ARHGAP45, SNRPD1, DNAJB11, MILR1, MSH2, PLCG1, GTF2F2, IKBIP, GMNN, INMT, XPO1, NPC2, ZNF586, GTF2A1, MKLN1, ARHGAP15, RPF1, BGN, PLK3, ZNF217, ZNF512B, POMGNT1, NME1, DENND3, CAVIN1, CCL5, POGLUT1, CCPG1, CSNK2B, NDUFB5, CFD, UNC13D, SOS2, GBP1, WDR43, TRAP1, CCDC102B, CD74, RELB, LRCH4, GBP5, SNRNP70, SMARCA2, CHURC1, CYFIP1, WDR1, ASPSCR1, SUZ12, FRYL, ACADVL, SUGP2, POLR2B, KPNA1, EGLN3, CCAR1, RBM6, CYBB, GLYCTK, BSCL2, ACOT7, SOD3, ISCU, SLC10A7, MXD1, C3, MAPK14, PCLAF, ADAMTS4, AQP1, IL10RB, SPI1, APLP2, JAK2, REXO1, PCNA, APPBP2, ARSA, HLA-DRB5, ANKRD17, DBNL, SMYD2, ABI3BP, TNFRSF6B, SOCS1, NOP2, GREM1, LONP1, CAD, PLA2G7, MCM3, PCED1A, PSMC4, DDX39A, SNU13, H1-10, SNTB2, FKBP5, RBM33, TRPS1, VPS45, MAD1L1, RAB10, SUN2, SFTPB, TRMT11, MOB1B, DNTTIP2, ADPGK, EIF4G3, TXLNA, TM4SF1, ATP5ME, DCN, RRM2, ZZEF1, CNIH1, ECSCR, HLA-DRA, MROH1, TACC3, YWHAH, XPO6, SP100, PODN, CDC20, RIPOR2, MCM5, ZNF101, ZNF740, S100A8, ARPC1B, CYP27B1, HNRNPD, B2M, CHD4, GPX3, NINJ1, PRCP, UTP6, C1R, SH3TC1, NUDT21, DOCK9, COG1, PDPN, RBM12, CYFIP2, CLEC7A, SEC61A1, ANAPC5, ATG16L2, HARS1, EIF3B, CXCL2, SYMPK, RABGGTB, ARPC4, MOB3A, PLRG1, CCDC47, SPPL2A, ITPR3, OGT, TBC1D10C, COL15A1, CDS2, GNL3, MDM4, AEBP1, LY6E, CTSB, STK38, NRDC, MMP9, SEPTIN9, SRP54, RAB5IF, JAK1, PSMD1, SUPT16H, PGPEP1, CFLAR, LRRC40, CNOT6L, THBS3, WASHC4, PFKP, WDR75, PSTPIP1, PPP3R1, LGALS8, CAPG, SLC40A1, WAS, CDC23, NOSIP, MYL9, NDST2, NDUFA10, AIF1, VBP1, CAPZB, RARRES2, HLA-DQA1, PROCR, DAPP1, PRR11, RNASE1, C3AR1, PES1, COQ10B, CD69, SLC34A2, SPTLC2, CYBC1, TMBIM6, PNPLA6, ZNF22, SPTBN1, LIMS1, NADK, PITRM1, ARHGEF10L, CDYL2, SBNO2, PXK, FLNA, SERPINB1, S100A9, VAMP3, GFM1, C1QB, GSK3B, ARHGEF1, LIMK2, QTRT1, CNTRL, ARFGAP1, ICAM1, SRRM2, SPARC, GNAI3, NLRC5, HCFC1, TATDN3, POLA2
